Paper: PMC2330025
Gene lists read by software from the paper's tables and supplementary files (Rummagene). Names were converted to human gene symbols, whatever the organism studied; row order is not kept.

Column: 1479-5876-6-17.nxml--Unnamed_0
Caption: The immunologically-related genes most expressed by Ag-activated or convivial CTLs are shown in Table **2**SymbolIFNGR2GZMKXCL1SOCS3CX3CR1CCR7TIMP2IL24PF4LY86ITGA6PECAM1LY9JAK1TNFSF13IL8TIMP1CISHCD163CTSSGABBR1SELLCXCL1CSF3RGRNCD33IL11RACXCR4IL7RVEGFBIL4RSTAT1IFNGR1
Genes (30): APOA2, CCL18, CCL2, CCL3, CCL4, CCR1, CD226, CD38, CD58, CD80, CD86, CSF2, CSF2RB, CTSC, CTSD, CXCR6, DUSP10, DUSP16, DUSP5, ENTPD1, GNLY, GZMA, GZMB, ICOS, IFNG, IL1RAP, IL2RA, IL2RB, ITGA2, ITGB7

Column: 1479-5876-6-17.nxml--Unnamed_3
Genes (33): CCR7, CD163, CD33, CISH, CSF3R, CTSS, CX3CR1, CXCL1, CXCL8, CXCR4, GABBR1, GRN, GZMK, IFNGR1, IFNGR2, IL11RA, IL24, IL4R, IL7R, ITGA6, JAK1, LY86, LY9, PECAM1, PF4, SELL, SOCS3, STAT1, TIMP1, TIMP2, TNFSF13, VEGFB, XCL1
